Source: Rummagene, which extracts columns of genes from supplementary tables. Genes are given as human symbols even where the study used another organism, and not in the table's order.

Genes (5): IL10, PTGS2, PPARG, ERBB2, EGFR
Column: fphar-15-1495343.nxml-TABLE_2-Protein_name; DataSheet1.docx-1-Name

Genes (28): HMOX1, NFKBIA, EGFR, MYC, ESR1, CCND1, GSK3B, MAPK3, IL10, BCL2, HIF1A, STAT3, TP53, CXCL8, FOS, PTGS2, EGF, ERBB2, CASP3, IL1A, AKT1, IFNG, CREB1, CCL2, MMP9, PPARG, ICAM1, MMP2
Column: DataSheet1.docx-3-Closeness; DataSheet1.docx-3-Radiality

Genes (28): MMP2, PPARG, EGFR, STAT3, GSK3B, MYC, NFKBIA, BCL2, CXCL8, IL1A, IL10, ERBB2, MAPK3, CCL2, CASP3, PTGS2, BCL2L1, HIF1A, CCND1, MMP9, TP53, ICAM1, ESR1, IFNG, AKT1, FOS, EGF, STAT1
Column: DataSheet1.docx-3-Degree; DataSheet1.docx-3-MNC

Genes (28): FOS, ERBB2, RELA, CASP3, PPARG, BCL2L1, TP53, IL10, IFNG, PTGS2, MYC, BCL2, CCL2, CCND1, STAT3, CXCL8, STAT1, AKT1, MMP9, ESR1, MAPK3, MMP2, EGF, GSK3B, ICAM1, HIF1A, EGFR, NFKBIA
Column: DataSheet1.docx-3-EPC; DataSheet1.docx-3-MCC

Genes (28): BCL2, NFE2L2, HIF1A, MMP9, SLC6A2, APOB, CASP3, ERBB2, HMOX1, HMGCR, AKT1, FOS, ESR1, APP, IL10, TP53, MAOA, CASP9, EGFR, PPARG, HSPA5, GSTP1, MAPK3, CYP3A4, MYC, PTGS2, STAT3, PPARA
Column: DataSheet1.docx-3-Stress

Paper: PMC11662279
